Paper: PMC4244623
Gene lists read by software from the paper's tables and supplementary files (Rummagene). Names were converted to human gene symbols, whatever the organism studied; row order is not kept.

Column: srep07206.nxml--Sample
Caption: were fabricated. They were coated with various GO layers for the humidity sensing experiments. **Table 1**  Summary of the sensors with different GO layersD1D2D3D4D5D6D7D8D9D10D11D12
Genes (7): CENPX ACKR2 DIO2 DIO3 MAB21L3 UBA7 USE1
